Gene lists read by software from the paper's tables and supplementary files (Rummagene). Names were converted to human gene symbols, whatever the organism studied; row order is not kept.

Genes (16): CCR2, CCR3, CSNK1D, CXCL1, CXCL16, CXCL8, CXCR4, EREG, FTH1, GLI2, IL1B, MBNL2, NFKBIA, PORCN, TREM1, TRIB1
Column: nihms777762.nxml--Gene
Caption: had altered gene expression levels as well as protein expression levels (Fig. 1; Supplementary **Table 2**)  Genes/Proteins (n = 17) Associated with Prenatal iAs Exposure Common to Different Study CohortsIL1BIL8CCR2CCR3CXCL1CXCR4EREGCXCL16FTH1MBNL2NFKBIATREM1CSNK1DHCG27TRIB1GLI2PORCN

Genes (690): ABCD1, ACAA1, ACSL3, ACTN4, ACTR2, ACTR3, ACVR1B, ACVR2A, ACVR2B, ADAM8, ADAMTS7, ADM, ADORA3, ADRB3, AGTPBP1, AHNAK, AKTIP, ALG13, AMFR, AMPD2, ANP32A, APPBP2, AQP9, ARAP2, AREG, ARHGAP23, ARHGAP26, ARHGAP9, ARHGEF40, ARID1B, ARID5A, ARL4C, ARL5B, ARMCX3, ARPC1B, ARRB1, ARTN, ASAH1, ATF7IP2, ATP2B1, AZIN1, B3GNT5, B4GALT1, BABAM2, BCAT1, BCL2A1, BCL2L11, BCL3, BCL6, BCLAF1, BEST1, BIK, BIRC3, BMP2, BMPR1A, BMPR2, BRI3BP, BRWD1, BTBD2, BTG1, BTG2, BTNL8, C5AR1, CALML4, CAMK1D, CAMK2G, CAPN5, CARD8, CBX4, CCDC106, CCDC142, CCL14, CCL19, CCL20, CCL21, CCL24, CCL28, CCL3, CCL4, CCN2, CCN4, CCNI, CCNL1, CCR1, CCR2, CCR3, CCR4, CCR6, CCR8, CCRL2, CCSAP, CCSER2, CD14, CD177, CD44, CD55, CD58, CD69, CD80, CD83, CDC42EP3, CDCA7L, CDH22, CDKN1A, CDKN2A, CDS2, CEBPB, CER1, CERK, CFC1, CHCHD4, CHCHD5, CHD1, CHEK2, CHIC2, CHSY1, CHTF18, CIRBP, CKAP4, CLCNKB, CLEC7A, CNIH4, COG4, COX4I1, COX6C, COX7B, COXFA4, COXFA4L3, CPEB4, CPSF7, CREG2, CREM, CRHR2, CRIM1, CRIP3, CRLF2, CSNK1A1, CSNK1D, CSRNP1, CTLA4, CTRB1, CUL3, CXCL1, CXCL16, CXCL8, CXCL9, CXCR3, CXCR4, CXCR5, CYTH4, D2HGDH, DAB2IP, DCTN6, DDIT4, DDX41, DENND4B, DENND5A, DHTKD1, DIP2B, DKKL1, DLK1, DNAAF1, DNAAF5, DNAJB9, DNAJC6, DNM2, DNTTIP2, DRC9, DUSP1, DUSP2, DUSP5, EBF1, EDAR, EFCAB11, EFHC2, EFHD2, EFNA1, EGR1, EHD1, EIF4A1, EIF4G3, EIF5, ELF2, ELL2, EMB, EML2, ENC1, EPB41, ERBB4, EREG, ESM1, ESR1, ETF1, ETS2, EVL, EXT1, EZR, F2, FAM86B1, FAN1, FBLN2, FBXO11, FBXO32, FBXO33, FCAR, FCGRT, FGF11, FGF12, FGF16, FGF17, FGF19, FGF6, FMO4, FNBP1, FOS, FOSB, FOSL2, FOXH1, FOXO3, FTH1, FTHL17, FUBP1, FUNDC1, FYB1, FYN, G0S2, G3BP2, GADD45B, GAK, GALR2, GDF10, GFRA1, GIMAP1, GIMAP8, GLE1, GLI1, GLI2, GLI3, GNA15, GNG2, GPR155, GPR183, GPR65, GPR68, GPR84, GPRIN3, GPX3, GPX6, GRP, GSPT1, H3-3B, HACL2, HAPLN3, HAPSTR1, HBEGF, HBG1, HDAC4, HECTD1, HELT, HES1, HIF1A, HLA-DPA1, HLA-DQA1, HMGCL, HNRNPDL, HOXB4, HPX, HRG, HS1BP3, HSH2D, HSPA13, IAH1, ICAM1, ICAM5, ID3, IDI1, IER2, IER3, IER5, IFFO2, IFI35, IFNAR2, IFNG, IFNGR1, IFNL3, IFRD1, IGF1R, IGFBP6, IL1B, IL1R2, IL1RAP, IL1RN, IL38, IL7R, INHBA, INHBB, INHBC, INSIG1, INSR, IRAK3, IRF2BP2, IRS2, ISYNA1, ITGA5, ITIH4, ITPR2, ITPRIP, JCHAIN, JMJD1C, JMJD6, JUN, JUNB, KCNE3, KCNQ1, KDM6B, KIAA0040, KIAA0513, KIF21B, KLF10, KLF11, KLF2, KLF4, KLHL28, KRT34, LCOR, LDAF1, LDLR, LDOC1, LEPROTL1, LGR5, LIFR, LILRA5, LIMK2, LINS1, LIPE, LPAR2, LRATD2, LRFN3, LRRC26, LYZ, MAFB, MAFF, MAGI3, MAN2C1, MAP3K11, MAP3K3, MAP3K8, MBNL2, MDC1, MED16, METRNL, MEX3B, MFAP3, MFGE8, MFRP, MFSD6L, MID1IP1, MIF, MINDY1, MLLT3, MMP25, MPI, MRPL47, MSL1, MSTN, MT1F, MT1X, MT2A, MUC22, MXD1, MYL10, MYLIP, MYOD1, MYOM2, NAA16, NAA60, NACC2, NAMPT, NBL1, NELFB, NEUROD1, NFATC1, NFIL3, NFKB1, NFKBIA, NFKBID, NFKBIZ, NID1, NIPBL, NLRP3, NPW, NQO2, NR4A1, NR4A2, NRCAM, NRG1, NRG2, NRG3, NRIP1, NRP2, NRTN, NSMAF, NTF3, NUP58, NXT1, OLIG1, OPN1MW, OR2T10, OSBPL2, OSM, OTOG, PAG1, PAPOLA, PASK, PBX1, PCIF1, PCMTD1, PCYT1B, PDE4A, PDE4B, PDE4D, PDE6G, PDGFC, PDGFD, PDPN, PDZD7, PELI1, PER1, PEX11B, PFKFB3, PGAM2, PGAP2, PGK1, PHACTR1, PHF12, PICALM, PIK3R1, PIM3, PIP4K2C, PKNOX1, PLA2G15, PLAUR, PLEK, PLEKHG3, PLGLB2, PLIN5, PLK3, PLSCR1, PMAIP1, PNPLA4, POLDIP3, POLE3, PORCN, POU5F1, PPARGC1A, PPHLN1, PPM1A, PPP1CB, PPP1R18, PPP2R5C, PPP3R1, PPP4R1, PPTC7, PRADC1, PRDM11, PREX1, PRKD2, PRRT1, PSPC1, PSPN, PTGDR2, PTGES2, PTGS2, PTMA, PTP4A1, PTPRE, PTX3, PXN, QPCTL, RAB20, RAB37, RAB43, RABIF, RAD23B, RASGRP4, RASL10A, RBBP9, RBM12, RBM3, RBM33, RCE1, RCSD1, RER1, RERE, RETREG2, REV3L, RFK, RGR, RGS1, RGS18, RIPK2, RLIM, RNF139, RNF144B, RNF149, RNF213, RNF26, RNF34, RNF44, RPA2, RPL10, RPL22L1, RPL3, RPS6KA2, RYBP, S100A12, S1PR4, SAMD9L, SAMSN1, SAR1A, SAT1, SBDS, SBNO2, SCAF4, SCAF8, SCO2, SERPINB1, SERPINB9, SERPINI1, SESN2, SESTD1, SFN, SFRP4, SGK1, SH2B2, SH3TC1, SIN3A, SKAP2, SKIC2, SKIL, SKP1, SLA, SLC12A9, SLC16A1, SLC18A2, SLC25A19, SLC25A44, SLC2A3, SLC35C1, SLC45A4, SLC66A2, SMAP2, SMARCA2, SMU1, SNAP29, SNRPA1, SNX16, SNX19, SOCS3, SOD2, SOX4, SP3, SPIDR, SPNS2, SPTLC2, SRA1, SREK1, SRSF3, SRSF4, SRSF5, SSU72, STAC3, STAT1, STK17B, STK4, SUB1, SYAP1, SYNCRIP, TAP1, TCAF2, TCEAL3, TET1, TEX264, TEX35, TFDP1, TGFBR2, TGM3, THBD, THBS1, THRA, TIMP1, TIPE2, TIPE3, TLCD4, TLE6, TLR5, TLR9, TMCC3, TMEM131L, TMEM185B, TMEM196, TMEM216, TMEM43, TMEM63C, TMEM88, TNF, TNFAIP3, TNFAIP6, TNFRSF10D, TNFRSF11A, TNFRSF12A, TNFRSF13C, TNFRSF17, TNFRSF19, TNFRSF1B, TNFRSF21, TNFSF12, TNFSF14, TNFSF15, TNFSF8, TNPO1, TNS1, TOB1, TOP1, TP53, TP53INP2, TPM4, TRA2B, TREM1, TRIB1, TRIM13, TRIM25, TRMT6, TSC22D2, TSPAN10, TTI1, TUBB8, TUBGCP2, TWF2, TWSG1, TXLNG, TXNDC12, U2AF1L4, UBB, UBE2B, UBE2D3, UBE2H, UBN2, UBR4, UCK1, ULK1, URGCP, USP15, USP31, USP33, UVSSA, VAV1, VEGFB, VPS8, WDR55, WFDC13, WIPF1, WNT3, WTAP, XBP1, YAF2, YME1L1, ZC3H12A, ZFAND2A, ZFAND6, ZFP36, ZIC5, ZMYND10, ZNF219, ZNF281, ZNF319, ZNF326, ZNF331, ZNF384, ZNF385C, ZNF394, ZNF496, ZNF546, ZNF600, ZNF638, ZNF708, ZNF710, ZNF772, ZSWIM6, ZZEF1
Column: NIHMS777762-supplement-suppl.xlsx-Supplemental_Table_1-Table_S1_Genes_n_845_identified_across_12_studies_to_be_significantly_associated_with_prenatal_iAs_exposure
Caption: the present study, 845 genes were identified as being associated with prenatal iAs exposure (**Supplementary Table 1**)

Genes (64): ARHGAP23, BRI3BP, CAPN5, CCDC106, CCR2, CCR3, CERK, CHCHD4, CRHR2, CSNK1D, CXCL1, CXCL16, CXCL8, CXCR4, D2HGDH, EREG, FBLN2, FBXO32, FTH1, GAK, GLE1, GLI2, GPR155, GPRIN3, HDAC4, HOXB4, IGF1R, IL1B, KCNQ1, MBNL2, MDC1, MED16, MID1IP1, MSL1, NELFB, NFATC1, NFKBIA, PGAP2, PLEKHG3, PPTC7, PRRT1, PTGES2, PTPRE, RAB37, RERE, RNF213, RNF44, RPL3, SBNO2, SH2B2, SKIC2, SLC25A19, SLC45A4, SSU72, STAC3, TEX264, TMEM63C, TNS1, TREM1, TRIB1, ULK1, WDR55, ZNF326, ZNF384
Column: NIHMS777762-supplement-suppl.xlsx-Supplemental_Table_2-S2_Overlap_of_genes_proteins_identified_across_12_studies_to_be_significantly_associated_with_prenatal_iAs_exposure
Caption: the present study, 845 genes were identified as being associated with prenatal iAs exposure (**Supplementary Table 1**)

Genes (256): ABCD1, ACSL3, ACTN4, ADAM8, ADM, ADRB3, AHNAK, AQP9, ARAP2, AREG, ARHGAP26, ARTN, ATP2B1, B3GNT5, B4GALT1, BCL2A1, BCL2L11, BCL3, BCL6, BIK, BIRC3, BMP2, BMPR1A, BTG1, BTG2, C5AR1, CALML4, CAMK2G, CARD8, CCL19, CCL20, CCL24, CCL28, CCL3, CCL4, CCN2, CCN4, CCR1, CCR2, CCR3, CCR4, CCR6, CCR8, CCRL2, CD14, CD44, CD55, CD69, CD80, CD83, CDC42EP3, CDH22, CDKN1A, CDKN2A, CEBPB, CIRBP, CREM, CRHR2, CSRNP1, CTLA4, CXCL1, CXCL16, CXCL8, CXCL9, CXCR3, CXCR4, CXCR5, DDIT4, DUSP1, DUSP2, DUSP5, EFNA1, EGR1, EHD1, ELL2, EREG, ESM1, ESR1, ETS2, EXT1, EZR, FBLN2, FBXO32, FCAR, FCGRT, FGF12, FGF6, FNBP1, FOS, FOSB, FOSL2, FUBP1, FYN, G0S2, GADD45B, GFRA1, GLI1, GLI2, GNG2, GPR84, GPX3, GSPT1, HAPLN3, HBEGF, HBG1, HES1, HIF1A, HNRNPDL, ICAM1, ID3, IDI1, IER2, IER3, IFI35, IFNAR2, IFNG, IFNGR1, IFNL3, IFRD1, IGF1R, IGFBP6, IL1B, IL1R2, IL1RAP, IL1RN, IL7R, INHBA, INHBB, INSIG1, INSR, IRAK3, IRS2, ITGA5, ITPR2, JUN, JUNB, KDM6B, KLF10, KLF2, KLF4, KRT34, LDLR, LGR5, LIFR, LIMK2, LIPE, LYZ, MAFB, MAFF, MAP3K11, MAP3K8, MBNL2, MFGE8, MIF, MSTN, MT2A, MYOD1, NAMPT, NEUROD1, NFATC1, NFIL3, NFKB1, NFKBIA, NFKBID, NFKBIZ, NID1, NLRP3, NR4A1, NR4A2, NRCAM, NRIP1, NRP2, OSM, PASK, PBX1, PDE4A, PDE4B, PDE4D, PDGFC, PDPN, PELI1, PGK1, PHACTR1, PICALM, PIK3R1, PIM3, PLAUR, PLEK, PLK3, PLSCR1, PMAIP1, PORCN, POU5F1, PPARGC1A, PTGES2, PTGS2, PTP4A1, PTX3, PXN, RBM3, RERE, RGS1, RIPK2, RNF149, RNF213, RPA2, RYBP, S1PR4, SAR1A, SBNO2, SCO2, SERPINB1, SERPINB9, SGK1, SKIL, SLC2A3, SOCS3, SOD2, SOX4, SP3, SPIDR, SRA1, SRSF3, SRSF4, SRSF5, STAT1, TAP1, TFDP1, TGFBR2, THBD, THBS1, TIMP1, TLR5, TLR9, TNF, TNFAIP3, TNFAIP6, TNFRSF10D, TNFRSF11A, TNFRSF12A, TNFRSF1B, TNFRSF21, TNFSF12, TNFSF14, TNFSF15, TNFSF8, TOB1, TP53, TREM1, UBE2H, UCK1, WTAP, XBP1, ZC3H12A, ZFP36, ZNF638
Column: NIHMS777762-supplement-suppl.xlsx-Supplemental_Table_4-S4_TNF_regulated_gene_set_n_277_over_845_genes_protein
Caption: the present study, 845 genes were identified as being associated with prenatal iAs exposure (**Supplementary Table 1**)

Paper: PMC4989910
